Source: Rummagene, which extracts columns of genes from supplementary tables. Genes are given as human symbols even where the study used another organism, and not in the table's order.

Genes (641): AHR, AIRE, ALX1, ALX3, ALX4, AR, ARID2, ARID3A, ARID5B, ARNT, ARNT2, ARX, ASCL1, ATF1, ATF2, ATF3, ATF4, ATF5, ATF6, ATF7, ATOH8, BACH1, BACH2, BARHL2, BARX1, BARX2, BATF, BATF3, BBX, BCL11A, BCL6, BCL6B, BHLHA15, BHLHE22, BHLHE40, BHLHE41, BMAL1, BPTF, BRCA1, BSX, CBFB, CDC5L, CDX1, CDX2, CEBPA, CEBPB, CEBPD, CEBPE, CEBPG, CEBPZ, CENPB, CIC, CLOCK, CPEB1, CREB1, CREB3, CREB3L1, CREB3L2, CREB5, CREM, CTCF, CTCFL, CUX1, CUX2, DBP, DBX2, DDIT3, DLX1, DLX2, DLX3, DLX4, DLX5, DLX6, DMBX1, DMRT1, DMRT2, DMRT3, DMRTA2, DMRTC2, DNMT1, DPRX, DRGX, E2F1, E2F2, E2F3, E2F4, E2F5, E2F6, E2F7, E2F8, E4F1, EBF1, EGR1, EGR2, EGR3, EGR4, EHF, ELF1, ELF2, ELF3, ELF4, ELF5, ELK1, ELK3, ELK4, EMX1, EMX2, EN1, EN2, ENO1, EOMES, EP300, EPAS1, ERF, ERG, ESR1, ESR2, ESRRA, ESRRB, ESRRG, ESX1, ETS1, ETS2, ETV1, ETV2, ETV3, ETV4, ETV5, ETV6, ETV7, EVX1, EVX2, FEV, FEZF1, FLI1, FOS, FOSB, FOSL1, FOSL2, FOXA1, FOXA2, FOXA3, FOXB1, FOXC1, FOXC2, FOXD1, FOXD2, FOXD3, FOXF1, FOXF2, FOXG1, FOXH1, FOXI1, FOXJ2, FOXJ3, FOXK1, FOXL1, FOXM1, FOXO1, FOXO3, FOXO4, FOXO6, FOXP1, FOXP2, FOXP3, FOXP4, FOXQ1, FUBP1, GABPA, GATA1, GATA2, GATA3, GATA4, GATA5, GBX1, GBX2, GCM1, GCM2, GFI1, GFI1B, GLI1, GLI2, GLI3, GLIS1, GLIS2, GLIS3, GMEB1, GMEB2, GRHL1, GSC, GSC2, GSX1, GSX2, HAND1, HAND2, HBP1, HES1, HES4, HES5, HES7, HESX1, HEY1, HEY2, HEYL, HHEX, HIC1, HIC2, HIF1A, HINFP, HIVEP1, HIVEP2, HLF, HLTF, HLX, HMBOX1, HMG20B, HMGA2, HMX1, HMX2, HMX3, HNF1A, HNF1B, HNF4A, HNF4G, HOMEZ, HOXA1, HOXA13, HOXA2, HOXA3, HOXA5, HOXA7, HOXA9, HOXB1, HOXB13, HOXB2, HOXB3, HOXB5, HOXB6, HOXB7, HOXB8, HOXC10, HOXC11, HOXC12, HOXC13, HOXC6, HOXC8, HOXD10, HOXD11, HOXD12, HOXD13, HOXD8, HOXD9, HSF1, HSF2, HSF4, HSFY2, ID4, IKZF1, INSM1, IRF1, IRF2, IRF3, IRF4, IRF5, IRF6, IRF7, IRF8, IRF9, IRX1, IRX2, IRX5, ISX, JDP2, JUN, JUNB, JUND, KDM2B, KLF1, KLF13, KLF14, KLF15, KLF16, KLF2, KLF3, KLF4, KLF5, KLF8, KMT2A, LBX1, LBX2, LEF1, LHX1, LHX2, LHX3, LHX6, LHX9, LIN54, LMO2, LMX1A, LMX1B, MAFA, MAFB, MAFF, MAFG, MAFK, MAX, MBD2, MECOM, MEF2A, MEF2B, MEF2C, MEF2D, MEIS1, MEIS2, MEIS3, MEOX1, MEOX2, MESP1, MGA, MITF, MIXL1, MLX, MLXIPL, MNT, MNX1, MSC, MSX1, MSX2, MTF1, MXI1, MYB, MYBL1, MYBL2, MYC, MYF5, MYF6, MYOD1, MYOG, MYPOP, MZF1, NAIF1, NANOG, NEUROD1, NEUROG2, NFAT5, NFATC1, NFATC2, NFATC3, NFATC4, NFE2, NFE2L1, NFE2L2, NFIA, NFIB, NFIX, NFKB1, NFKB2, NFYA, NFYB, NFYC, NHLH1, NHLH2, NKX2-1, NKX2-2, NKX2-3, NKX2-5, NKX2-8, NKX3-1, NKX3-2, NKX6-1, NOBOX, NPAS2, NPAS4, NR0B1, NR1D1, NR1H2, NR1H4, NR1I2, NR1I3, NR2C1, NR2C2, NR2E1, NR2E3, NR2F1, NR2F2, NR2F6, NR3C1, NR3C2, NR4A1, NR4A2, NR4A3, NR5A1, NR5A2, NR6A1, NRF1, NRL, OLIG1, OLIG2, ONECUT1, ONECUT2, ONECUT3, OSR1, OTX1, OTX2, OVOL1, PATZ1, PAX1, PAX2, PAX3, PAX4, PAX5, PAX6, PAX7, PAX8, PAX9, PBX1, PBX2, PBX3, PDX1, PGR, PHOX2A, PHOX2B, PITX1, PITX2, PITX3, PKNOX1, PKNOX2, PLAG1, PLAGL1, POU1F1, POU2F1, POU2F2, POU2F3, POU3F1, POU3F2, POU3F3, POU3F4, POU4F1, POU4F2, POU5F1, POU5F1B, POU6F1, POU6F2, PPARA, PPARD, PPARG, PRDM1, PRDM4, PROP1, PROX1, PRRX1, PTF1A, PURA, RARA, RARB, RARG, RAX, RAX2, RBPJ, REL, RELA, RELB, REST, RFX1, RFX2, RFX3, RFX4, RFX5, RHOXF1, RORA, RORC, RREB1, RUNX1, RUNX2, RUNX3, RXRA, RXRB, RXRG, SCRT1, SCRT2, SHOX, SHOX2, SIX3, SIX5, SMAD1, SMAD2, SMAD3, SMAD4, SMAD5, SMARCC1, SMARCC2, SOX10, SOX12, SOX14, SOX15, SOX17, SOX18, SOX2, SOX21, SOX3, SOX30, SOX4, SOX5, SOX6, SOX7, SOX8, SOX9, SP1, SP2, SP3, SP4, SP8, SPDEF, SPI1, SPIC, SPZ1, SREBF1, SREBF2, SRF, SRY, STAT1, STAT2, STAT3, STAT4, STAT5A, STAT5B, STAT6, TAL1, TBP, TBR1, TBX1, TBX15, TBX19, TBX2, TBX20, TBX21, TBX3, TBX4, TBX5, TBXT, TCF12, TCF24, TCF3, TCF4, TCF7, TCF7L1, TCF7L2, TCFL5, TEAD1, TEAD3, TEAD4, TEF, TERF2, TET1, TF, TFAP2A, TFAP2B, TFAP2C, TFAP2D, TFAP4, TFCP2, TFCP2L1, TFDP1, TFE3, TFEB, TFEC, TGIF1, TGIF2, TGIF2LX, THAP1, THAP12, THRA, THRB, TLX1, TLX2, TLX3, TOPORS, TP53, TP63, TP73, TWIST1, UNCX, USF1, USF2, VAX1, VAX2, VDR, VENTX, VSX1, VSX2, VTN, WT1, XBP1, YBX1, YY1, ZBED1, ZBTB1, ZBTB14, ZBTB18, ZBTB3, ZBTB33, ZBTB4, ZBTB47, ZBTB49, ZBTB6, ZBTB7A, ZBTB7B, ZBTB7C, ZEB1, ZFHX2, ZFHX3, ZFX, ZHX1, ZIC1, ZIC2, ZIC3, ZIC4, ZKSCAN1, ZKSCAN3, ZNF143, ZNF148, ZNF202, ZNF219, ZNF232, ZNF274, ZNF282, ZNF32, ZNF333, ZNF35, ZNF350, ZNF384, ZNF423, ZNF589, ZNF683, ZNF713, ZNF740, ZNF75A, ZNF784, ZSCAN10, ZSCAN16, ZSCAN4
Column: 12864_2022_8591_MOESM1_ESM.xlsx-Supplemental_Table2-Supplemental_Table_2_GTEx_lung_gene_regulatory_network
Caption: The full lung csGCN contained 7868 genes and 58,4**1**  Additional file 1: Table S1. Unified Lung Gene Co-expression Network. Table S2. GTEx Lung Gene Regulatory Network. Table S3. LUAD and LUSC Specific GRN Edge Attributes. Table S4. All Triangle Edges Information for LUAD and LUSC Specific Nodes in Combined Networks. Table S5. Pathway Information for LUAD and LUSC Specific Nodes in Combined Networks

Genes (501): AHR, ALX1, ALX3, ALX4, AR, ARID2, ARID3A, ARNT, ARNT2, ARX, ASCL1, ATF1, ATF2, ATF3, ATF6, ATF7, ATOH8, BACH1, BACH2, BARHL2, BARX1, BATF3, BCL11A, BCL6, BHLHA15, BHLHE22, BHLHE40, BHLHE41, BMAL1, BRCA1, BSX, CDC5L, CDX2, CEBPD, CEBPE, CEBPG, CEBPZ, CENPB, CLOCK, CPEB1, CREB1, CREB3, CREB3L1, CREB3L2, CREB5, CTCF, CTCFL, DBP, DDIT3, DLX1, DLX2, DLX3, DLX4, DLX5, DLX6, DMBX1, DMRT1, DMRT3, DMRTA2, DMRTC2, DNMT1, DPRX, E2F1, E2F2, E2F3, E2F4, E2F5, E2F6, E2F7, E4F1, EBF1, EGR1, EGR2, EGR3, EGR4, EHF, ELF1, ELF2, ELF3, ELF4, ELF5, ELK1, ELK3, ELK4, EMX1, EMX2, EN2, ENO1, EOMES, EP300, EPAS1, ERF, ERG, ESR1, ESR2, ESRRA, ESRRB, ESRRG, ESX1, ETS1, ETS2, ETV1, ETV2, ETV3, ETV4, ETV6, ETV7, EVX1, EVX2, FEZF1, FLI1, FOS, FOSB, FOSL1, FOXA1, FOXA2, FOXA3, FOXB1, FOXD2, FOXD3, FOXF1, FOXG1, FOXH1, FOXI1, FOXJ2, FOXJ3, FOXK1, FOXL1, FOXM1, FOXP1, FOXP2, FOXP3, FOXP4, FOXQ1, FUBP1, GABPA, GATA5, GBX1, GCM1, GCM2, GLI1, GLI2, GLI3, GLIS1, GLIS2, GLIS3, GMEB1, GMEB2, GRHL1, GSC, GSC2, GSX1, GSX2, HAND1, HAND2, HBP1, HES1, HES4, HES5, HES7, HESX1, HEY1, HEY2, HEYL, HIC1, HIC2, HIF1A, HINFP, HIVEP1, HIVEP2, HLF, HLTF, HMG20B, HMGA2, HNF1B, HNF4A, HNF4G, HOXA2, HOXA3, HOXA7, HOXA9, HOXB1, HOXB13, HOXB2, HOXB3, HOXB5, HOXB6, HOXB7, HOXC13, HOXC6, HOXD10, HOXD11, HOXD12, HOXD13, HOXD8, HOXD9, HSF1, HSF2, HSF4, HSFY2, ID4, INSM1, IRF3, IRF6, IRF7, IRF9, IRX1, IRX2, ISX, JDP2, JUN, JUNB, JUND, KDM2B, KLF1, KLF13, KLF14, KLF16, KLF2, KLF3, KLF4, KLF5, KLF8, KMT2A, LBX1, LHX1, LHX3, LHX6, LHX9, LIN54, LMO2, LMX1B, MAFA, MAFB, MAFF, MAFG, MAX, MBD2, MEF2A, MEF2B, MEF2C, MEF2D, MEIS3, MEOX1, MESP1, MGA, MLX, MLXIPL, MNT, MSC, MSX1, MSX2, MTF1, MXI1, MYB, MYBL1, MYBL2, MYC, MYF6, MYOD1, MYOG, MYPOP, MZF1, NAIF1, NANOG, NEUROD1, NFATC3, NFE2, NFE2L2, NFIA, NFIB, NFIX, NFKB1, NFKB2, NFYA, NFYB, NFYC, NHLH1, NHLH2, NKX2-1, NKX2-2, NKX2-3, NKX2-5, NKX3-2, NKX6-1, NOBOX, NPAS2, NPAS4, NR0B1, NR1H2, NR1H4, NR1I2, NR2C1, NR2C2, NR2F1, NR2F2, NR2F6, NR3C1, NR3C2, NR4A1, NR4A2, NR4A3, NR5A1, NR5A2, NR6A1, NRF1, OLIG2, ONECUT1, ONECUT2, ONECUT3, OTX2, PATZ1, PAX1, PAX2, PAX3, PAX4, PAX5, PAX7, PAX9, PBX1, PBX2, PDX1, PHOX2A, PHOX2B, PITX2, PITX3, PKNOX1, PKNOX2, PLAG1, PLAGL1, POU1F1, POU2F1, POU2F2, POU2F3, POU3F1, POU3F2, POU3F3, POU3F4, POU4F1, POU4F2, POU5F1B, POU6F1, PPARA, PPARD, PPARG, PRDM4, PROP1, PROX1, PRRX1, PTF1A, RARA, RARB, RARG, RAX, RBPJ, REL, RELA, RELB, REST, RFX1, RFX2, RFX3, RFX4, RFX5, RHOXF1, RORA, RORC, RUNX1, RUNX2, RUNX3, RXRA, RXRB, RXRG, SCRT1, SCRT2, SHOX, SHOX2, SIX3, SIX5, SMAD1, SMAD2, SMAD3, SMAD4, SMARCC1, SMARCC2, SOX12, SOX17, SOX18, SOX2, SOX21, SOX3, SOX30, SOX6, SOX7, SP1, SP2, SP3, SP4, SP8, SPDEF, SPIC, SPZ1, SREBF1, SREBF2, SRF, SRY, STAT1, STAT3, STAT5B, TAL1, TBX1, TBX15, TBX19, TBX2, TBX20, TBX21, TBX4, TBXT, TCF12, TCF24, TCF3, TCF4, TCF7, TCF7L2, TCFL5, TEAD1, TEAD4, TEF, TF, TFAP2A, TFAP2B, TFAP2C, TFAP2D, TFAP4, TFCP2, TFCP2L1, TFDP1, TFE3, TFEB, TFEC, TGIF1, TGIF2, THAP1, THAP12, THRA, THRB, TLX1, TLX2, TOPORS, TP53, TP63, TP73, TWIST1, UNCX, USF1, USF2, VAX1, VAX2, VDR, VENTX, VTN, XBP1, YBX1, YY1, ZBED1, ZBTB1, ZBTB14, ZBTB33, ZBTB4, ZBTB49, ZBTB6, ZBTB7A, ZBTB7C, ZEB1, ZFHX2, ZFHX3, ZFX, ZHX1, ZIC1, ZIC2, ZIC3, ZIC4, ZKSCAN1, ZKSCAN3, ZNF202, ZNF219, ZNF274, ZNF282, ZNF32, ZNF35, ZNF350, ZNF384, ZNF423, ZNF589, ZNF713, ZNF740, ZNF75A, ZNF784, ZSCAN10, ZSCAN16, ZSCAN4
Column: 12864_2022_8591_MOESM1_ESM.xlsx-Supplemental_Table3-Unnamed_1

Genes (904): A1CF, AAAS, ABCC3, ABCC5, ABCF3, ABHD10, ACAT2, ACIN1, ACOD1, ACVRL1, ADH5, ADH7, AGBL1, AIF1, AIRIM, AKAP14, AKR1B10, AKR1C1, ALDH3A1, ALDH3B1, ALG11, ALG3, ALKBH8, ALOX5AP, ALX1, AMER3, AMTN, AMY1B, ANKRD23, ANKRD45, ANKRD54, ANKRD66, ANKUB1, ANP32A, ANXA7, APBB1IP, APOBEC4, AQP12A, ARCN1, ARHGAP30, ARHGAP35, ARHGDIB, ARHGEF15, ARMC1, ARRB1, ARRB2, ASAH1, ASB10, ASB8, ASCL2, ASF1B, ASTE1, ATP11B, AUNIP, B3GNT6, BAZ1B, BBOF1, BEND2, BHLHA9, BIVM, BMP3, BOLL, BORA, BPIFA1, BRAP, BRI3, BTG4, C11orf16, C12orf71, C14orf39, C15orf40, C16orf54, C16orf95, C1QBP, C1QL2, C1orf116, C1orf141, C1orf162, C1orf87, C1orf94, C2, C22orf15, C3AR1, C4orf50, C6orf118, C6orf89, C7orf25, C8A, C9orf43, CALHM3, CAMK2N1, CAPN8, CAPNS2, CAPSL, CASS4, CASTOR2, CATIP, CATSPERD, CBLC, CBLN2, CCDC121, CCDC138, CCDC166, CCDC25, CCDC43, CCDC69, CCKBR, CCM2L, CCNB1, CCR1, CCT3, CD151, CD163, CD180, CD300LF, CD53, CD63, CDC123, CDC20, CDC20B, CDC25A, CDC25C, CDC45, CDCA5, CDH12, CDHR1, CDHR3, CDKL2, CEACAM21, CENPA, CENPI, CENPO, CENPQ, CEP126, CETP, CFAP100, CFAP107, CFAP126, CFAP141, CFAP144, CFAP157, CFAP210, CFAP221, CFAP263, CFAP299, CFAP47, CFAP53, CFAP57, CFAP77, CFAP95, CFB, CFC1, CHAC2, CHAF1A, CHAMP1, CHEK1, CHI3L2, CHRM5, CHRNA10, CHRNA9, CHST5, CIMIP1, CIMIP2B, CIMIP6, CISH, CKS2, CLDN1, CLEC14A, CLIC6, CLTRN, CNGA3, CNGA4, CNGB1, CNPY1, CNTD1, COA8, COL5A1, COQ3, CORO1A, COX5A, COX8C, CPB2, CPM, CPSF3, CPXCR1, CR1, CREB3L1, CRH, CRISP2, CRKL, CSF3R, CSHL1, CST5, CST9, CT45A6, CTBP1, CTSA, CYP17A1, CYP1A1, CYP20A1, CYP2A13, CYP2A6, CYP2C18, CYP2F1, CYP4F11, CYP4F2, DAP3, DARS2, DBR1, DCDC2B, DCLRE1A, DCPH1, DDIAS, DDIT3, DEFB134, DHFR2, DHX33, DIS3L, DISP2, DKC1, DLK1, DMAC2L, DNAAF2, DNAAF3, DNAAF4, DNAAF6, DNAAF8, DNAI2, DNAJA4, DNAJB1, DNAJC19, DNALI1, DNMT1, DOK2, DPEP2, DQX1, DRAM1, DRC10, DRC5, DRC9, DRG1, DSCC1, DTD2, DUOX1, DUOXA1, DUSP4, DYDC2, ECE2, EDC3, EDNRB, EFCAB11, EI24, EID2, EIF2B1, EIF4G1, ELAC2, EME1, ENG, ENHO, EP300, EPPIN, ESF1, ESX1, ETFBKMT, EYA2, FABP12, FAIM, FAM194C, FAM20A, FAM221B, FANCE, FBN2, FBXO36, FBXO4, FBXO45, FBXW12, FCF1, FDPS, FERMT2, FERRY3, FGA, FGF14, FGFR2, FGFR4, FGG, FGR, FKBP4, FLAD1, FMO5, FOLR1, FOXE1, FOXF1, FOXL1, FOXM1, FOXN4, FREM2, FUT3, GAGE10, GALNT10, GARIN4, GASK1B, GBP6, GEMIN2, GEMIN4, GEMIN6, GGTLC2, GIMAP6, GIMAP7, GINS1, GINS2, GJA8, GLDN, GLRB, GLYR1, GMNC, GNB1L, GNLY, GOLPH3L, GON7, GP5, GPATCH11, GPR139, GPR156, GPX2, GPX5, GRHL3, GRIN3B, GRK7, GSTA1, GSTA3, GTF2A2, GTF2H3, GTF2H5, GTF3C6, GTSE1, GUCA2A, GUCA2B, GYS2, HACD3, HACL2, HAUS1, HAX1, HCLS1, HCRTR1, HHIP, HIF1AN, HMGB3, HMMR, HNF4A, HOXB1, HPF1, HS6ST1, HSPA12B, HSPA1B, HSPA4, HSPH1, HTATSF1, HTR6, HUS1B, HYAL2, IFITM5, IFT27, IFT43, IFT54, IFT56, IFT57, IFT70A, IFTAP, IGSF9, IK, IL16, IL17REL, ILF3, INA, INKA1, INMT, INTS14, IPO9, IQCE, IRF6, IRX2, ITGB2, IVL, JAML, JRKL, KBTBD6, KBTBD7, KCNA1, KCNB2, KCNJ16, KCNK1, KCNK16, KCNQ3, KCTD18, KGD4, KIAA0040, KIAA0319, KIAA0408, KIAA1143, KIF20A, KIF4A, KIFBP, KLHL27, KLK12, KLK4, KLRG2, KNSTRN, KRT222, KRT24, KRT37, KRT40, KRT5, KRT7, KRT73, KRT74, KRT76, KRT81, KRTAP10-3, KRTAP10-9, KRTAP12-2, KRTAP16-1, KRTAP5-5, LACC1, LACTB2, LAPTM5, LARP7, LCMT2, LCN15, LGALS14, LGALS4, LGI3, LGSN, LHX8, LIAT1, LIMS2, LIN52, LIN9, LMO3, LMTK1, LPCAT1, LRP2, LRRC23, LRRC25, LRRC46, LRRC73, LRRC74A, LRRK2, LRRN1, LRTOMT, LSM5, LY86, LYRM2, M6PR, MACROH2A2, MAK16, MAP10, MAP6D1, MAPDA, MBIP, MC4R, MC5R, MCCD1, MCM2, MCM4, MCM5, METAP2, METTL13, METTL6, MFAP3L, MFNG, MILR1, MIP, MIX23, MMD2, MNAT1, MND1, MNDA, MOCS3, MOGAT3, MORN2, MORN5, MRGPRE, MROH2A, MROH9, MRPL3, MRPL36, MRPL46, MRPS18C, MRPS22, MRPS33, MS4A18, MS4A4A, MS4A7, MTBP, MTFMT, MTNAP1, MTRR, MUC1, MVP, MYO1F, MYOD1, NABP2, NANP, NAP1L2, NAPSA, NCAPD2, NCBP2, NCF4, NDUFAF1, NDUFS6, NECAB1, NETO2, NFAM1, NGB, NHERF2, NIF3L1, NKX2-1, NLRC4, NLRP9, NOL9, NPLOC4, NPR1, NPY4R, NR0B1, NRGN, NTF4, NTMT2, NTN3, NUCLEOLIN, NUDT1, NUDT7, NUFIP1, NUTM1, NUTM2F, NXF2, NXF2B, OBP2B, OIP5, OR51E1, OR7D2, OTULINL, PADI3, PAGE4, PAK5, PARN, PARVG, PAXIP1, PBK, PCDH15, PCDHA13, PCNA, PCNX3, PDCL2, PDLIM2, PEBP4, PELP1, PENK, PERP, PES1, PEX12, PEX19, PFAS, PFN2, PFN3, PGAP2, PGLYRP2, PHAX, PHF5A, PHOSPHO2, PIERCE1, PIH1D2, PIK3R6, PKMYT1, PLA2G2F, PLG, PLK1, PNMA2, POLDIP2, POLR1B, POLR3C, POLR3F, POLR3K, POP5, POU2AF2, PPIL6, PPP1R8, PPP2R2D, PRAC1, PRIM1, PRIM2, PRIMPOL, PRM3, PRMT3, PRMT6, PRR15L, PRR18, PRUNE2, PSAT1, PSG3, PSMA4, PSMC2, PSMC5, PSMG1, PTCD2, PTK6, PWP1, PYCR1, QNG1, QSOX1, RAD51, RAD54B, RAE1, RAMAC, RAN, RASSF7, RBBP4, RECQL4, RECQL5, RFC3, RFC4, RFC5, RFESD, RFPL1, RFT1, RGCC, RHOBTB2, RHOXF2, RIBC1, RIBC2, RIMOC1, RNASEH2A, RNF113B, RNF17, RNF20, RNF207, RORB, RP1, RPA1, RPAP1, RPL7L1, RPS6KA2, RPUSD2, RRP15, RSPH10B, RSPH14, RSPH4A, RSPH9, RTN4IP1, RUVBL1, RXFP1, RXYLT1, S100A10, S100A4, S100B, S1PR4, SAGE1, SAMD15, SAMD5, SAPCD2, SASH3, SCAP, SCGB1A1, SCGB3A2, SCN9A, SDAD1, SDCCAG8, SDHC, SDK1, SDR42E1, SDR42E2, SEC14L3, SECISBP2L, SELENOI, SELENOT, SELPLG, SERPINA9, SERPINB13, SERPINB5, SFTA2, SFTPA1, SFTPA2, SFTPB, SFTPC, SFTPD, SFXN4, SGO2, SH2D7, SHE, SIGLEC10, SIGLEC9, SIX2, SKA1, SKA3, SKP2, SLAMF8, SLC22A16, SLC22A25, SLC22A31, SLC25A24, SLC30A6, SLC34A2, SLC39A8, SLC44A4, SLC51B, SLC5A5, SLC6A18, SLC7A7, SLC8A1, SLCO2B1, SLIT2, SMARCB1, SMC2, SMG8, SMKR1, SMU1, SNAI2, SNAPC5, SNRNP200, SNRPB2, SNRPD1, SNRPD3, SNX25, SOAT1, SOHLH1, SOX2, SOX21, SOX7, SPANXA1, SPAST, SPATS1, SPC25, SPDL1, SPEF1, SPIC, SPMAP2, SPMIP6, SPRR2D, SQSTM1, SRBD1, SRP68, SRR, ST3GAL5, STARD6, STEAP4, STEEP1, STK33, STX11, SUPT16H, SUPT3H, SUSD4, SUV39H1, SYNE4, TACR2, TAF15, TAF1L, TBC1D3H, TBP, TCEANC2, TCF7, TCP11, TDRD12, TEDC2, TEX35, TFAP2A, TFAP2D, TFCP2, TGFBR2, TGFBRAP1, TGM3, TGM6, TGS1, THAP1, THEMIS2, TIGD4, TIMELESS, TINAG, TIPIN, TIPRL, TMA16, TMC3, TMCO5A, TMEM100, TMEM116, TMEM125, TMEM17, TMEM171, TMEM192, TMEM201, TMEM204, TMEM214, TMEM245, TMEM273, TMEM45B, TMEM72, TMEM79, TMPRSS11D, TMPRSS4, TMSB15A, TNFRSF10D, TNS3, TNS4, TOMM22, TOR4A, TP63, TRAIP, TRIM16, TRIM29, TRIM31, TRIM4, TRIM71, TRIML1, TRIML2, TRIP13, TRMT10C, TRMT5, TRMT6, TROAP, TRPM5, TSN, TSNAXIP1, TSPAN11, TSPAN4, TSPY3, TSPY4, TSPY8, TSR1, TSSK3, TTC5, TTLL9, TUBB1, TUBGCP3, TUBGCP5, TULP1, TXNRD3, TYW2, UBE2QL1, UBE2T, UBE3D, UBLCP1, UCP1, UGT2B15, ULBP1, UMPS, UNC13D, UNC45B, UNC79, UNG, UROC1, USP16, USP44, USP5, UTP14A, UTP15, UTP25, VCF1, VCP, VCX2, VPS33A, VPS41, VSTM2L, VWF, WAS, WDCP, WDR31, WDR38, WDR53, WDR89, WDR93, WFDC6, WNT5A, XPNPEP3, XRCC2, YEATS4, ZBTB14, ZFHX2, ZFP42, ZFP64, ZMPSTE24, ZMYND10, ZMYND12, ZNF18, ZNF287, ZNF320, ZNF391, ZNF474, ZNF488, ZNF490, ZNF501, ZNF572, ZNF619, ZNF653, ZNF658, ZNF74, ZNF750, ZNF764, ZNF778, ZNF829, ZNHIT3, ZPBP2, ZRSR2, ZSCAN25, ZSCAN29, ZSCAN32, ZWINT
Column: 12864_2022_8591_MOESM1_ESM.xlsx-Supplemental_Table3-Unnamed_4

Genes (45): ARNT, ARNT2, ATOH8, BMAL1, BRCA1, EHF, ELF3, ELF4, ELK1, ELK4, ENO1, ETV1, ETV3, ETV4, GLIS2, GLIS3, HIF1A, HIVEP2, JUN, KLF5, MYPOP, NR2F2, NR2F6, NRF1, PITX2, RBPJ, RFX2, RFX3, RFX5, SIX5, SMARCC2, SREBF1, SREBF2, TF, TFAP2A, TFAP2C, TFCP2L1, TFEB, TOPORS, TP73, USF1, ZBTB33, ZBTB4, ZBTB7A, ZNF202
Column: 12864_2022_8591_MOESM1_ESM.xlsx-Supplemental_Table4-Unnamed_1

Genes (45): ALDH3B1, ARHGAP30, AUNIP, C15orf40, CAPN8, CCR1, CDC45, CDH12, CENPO, CFAP126, CORO1A, COX5A, DNAJC19, DTD2, DUOX1, ITGB2, KNSTRN, LIMS2, LRRC25, MAPDA, MCM5, MYO1F, NLRP9, OIP5, POLDIP2, PSMA4, PSMC5, RAD51, RAE1, RFC4, RHOBTB2, SFTPD, SHE, SLC22A31, SLC39A8, SMARCB1, SOX2, TGFBR2, TOR4A, TP63, TRAIP, TRIP13, UNC13D, VWF, WNT5A
Column: 12864_2022_8591_MOESM1_ESM.xlsx-Supplemental_Table4-Unnamed_2

Genes (59): ABCC5, ACAT2, ACVRL1, ALDH3A1, ALDH3B1, ARHGDIB, ASAH1, C1QBP, CAPN8, CCDC69, CD180, CDC45, COQ3, CPM, CYP4F2, DDIAS, DPEP2, DRC9, DRG1, DSCC1, FGR, GALNT10, GINS1, GTF2A2, HACL2, HCLS1, HHIP, INTS14, MBIP, MFNG, MND1, MRPL36, MRPL46, MTFMT, MVP, NDUFS6, OIP5, PCNA, PES1, POLR3K, POP5, PSAT1, RAMAC, RFC4, RPUSD2, SFTA2, SFTPB, SHE, SIGLEC9, SLAMF8, SNRPD3, ST3GAL5, STEAP4, TMEM100, TNS3, TOMM22, TP63, ZNF74, ZWINT
Column: 12864_2022_8591_MOESM1_ESM.xlsx-Supplemental_Table4-Unnamed_3

Genes (22): ABCC5, CDC45, E2F1, ELK4, ETV1, ETV4, ETV6, GINS1, GINS2, HACL2, LIMS2, MCM5, PCNA, PRIM1, PSMA4, PSMC5, RFC4, RFC5, SFTPA2, SFTPB, SFTPD, SPC25
Column: 12864_2022_Article_8591.nxml--Gene; 12864_2022_Article_8591.nxml--Genes
Caption: LUSC than LUAD. The expression pattern of the selected genes is shown in Table **4**  Gene Expression Patterns of Selected GenesETV1ETV4ETV6ELK4LIMS2ILVBLABCC5PSMA4PSMC5E2F1MCM5GINS1GINS2CDC45RFC4RFC5PRIM1PCNASPC25SFTA3SFTPA2SFTPBSFTPD

Paper: PMC9077899
